Paper: PMC9738107
Source: Rummagene, which extracts columns of genes from supplementary tables. Genes are given as human symbols even where the study used another organism, and not in the table's order.

Column: cells-11-03933.nxml--Unnamed_0
Caption: OS five years after diagnosis as this time point is crucial for patient outcome (**Table 2**)  ELR+CXCL/CXCR expression in patients in relation to prognosis. Summary table showing 5-year overall survival (OS) as a function of ELR+CXCL/CXCR mRNA expression in the different subgroups of MB patients. The last lane is an arbitrary grading of the prognosis of the MB patients according to their CXCL and CXCR expression (positive trend = +1, negative trend = −1; cases coloured in black, if the difference between OS is less than 10% = 0; cases coloured in grey). A negative score corresponds to a poor prognosis, a positive score is associated with a good prognosis. This analysis was done with the software R2 in the Cavalli database, cut off = last quartileLast QuartileCXCR1HighCXCR2CXCL1CXCL2CXCL3CXCL5CXCL6CXCL7CXCL8SCORE
Genes (9): CXCL1, CXCL2, CXCL3, CXCL5, CXCL6, CXCL8, CXCR1, CXCR2, PPBP
